Paper: PMC12813313
Source: Rummagene, which extracts columns of genes from supplementary tables. Genes are given as human symbols even where the study used another organism, and not in the table's order.

Column: main.nxml-Table_5-Serie
Genes (11): BBS9, C12orf57, C2, C3, C4A, C5, C6, C7, C9, PLAC8, SUPT20H
